Paper: PMC2996955
Gene lists read by software from the paper's tables and supplementary files (Rummagene). Names were converted to human gene symbols, whatever the organism studied; row order is not kept.

Column: 1471-2164-11-427-S1.XLSX-Additional_file_1-Unnamed_5
Caption: study reported the initial sequencing and comparative analysis of rhesus monkey cDNA sequences from **1**  Additional file 1Rhesus monkey placenta cDNA sequences mapping with human RefSeq mRNA transcripts  Click here for file
Genes (1618): RPL22, PECAM1, DAG1, PSMB5, RPS2, DNAJB14, IGSF3, IDE, RPL8, NEFL, HPGD, ZC3H15, GRB10, BEX4, NOTUM, PSMG1, SELENOK, SSR3, CDC27, PCDHB10, PRDX1, CANX, SLC25A42, TCEA1, DDHD2, ABCA13, SURF4, GNB2, IMPDH2, ZFR, DAZAP2, RCN1, RPLP0, ERLIN2, BZW2, COPB1, PCOLCE2, DENND3, EIF4E2, KATNBL1, VCF1, SCFD1, ALDH1A1, FAM13C, PPP4R2, MRPS18A, BCCIP, NFX1, SRP14, FOXK1, SNX5, RPS25, MCFD2, RASA1, XRCC5, MRPS27, CX3CL1, RPL35, PSMC5, APOD, IL36RN, TIPRL, PPP1R14A, RPLP1, GPNMB, LONP2, SUCLA2, SLC71A2, SERP1, SPATA33, GCSAM, SPC25, PRKCE, KRR1, ZCRB1, AZI2, SNX29, NEU1, PRTG, FABP3, HSPD1, FBXL3, SPARC, BMI1, DNAJC3, KLC1, KIF3B, SLC16A3, TFRC, DNAJA1, SOS2, RBMS1, ACVRL1, TMEM220, ERP44, SGK1, SUN2, CADM1, BASP1, USP53, RPS8, CLDND1, PSG4, DR1, SMIM15, PITRM1, FKBP3, DNHD1, MTF2, C4orf33, RAC1, LIPA, RAB2A, HIGD2A, CALU, ATP6V1D, RSRC2, HLA-DPA1, KIAA0232, HNRNPDL, DYNC1LI2, TXN, MYADM, PELO, MINDY3, LIG1, PTPRK, EBNA1BP2, OXR1, SYT11, DAP, GDF6, PUM1, GSN, RPS10, B2M, COL6A5, FADS3, DPH3, PIK3CA, VAMP3, PIK3CB, AMT, UPP2, PSMD12, HFE, PRG2, TBC1D9B, MFAP1, NFE2L2, PA2G4, ACO2, COPS2, MRPL12, MTMR12, SKP1, FBLN1, FAM120AOS, UBE2A, ALDH9A1, PSMC6, CSTF1, RPS9, USP14, LSM1, SEC22B, H2AZ1, CSE1L, CGGBP1, CALM1, TMEM97, RNLS, TMBIM6, MCL1, CDC42, LAPTM4B, FBXW7, VWA8, NIPSNAP3A, ADSS2, KHDRBS1, KLHDC2, PLAGL1, SMN2, AMD1, COMMD3, MINDY2, GABARAP, MLLT11, MRPL17, ENG, GBE1, PIGT, INSL4, MCTS1, CSF2RB, PDCL3, BUB3, SMAD4, METTL9, TOP1, PABPC4L, AKTIP, TMSB4X, C1D, EFNA1, IDH3A, TTC1, GNAI2, CREM, DNAJC8, COX4I1, NDUFB2, UTP25, ACTG1, H3-3B, WASL, MMADHC, RPS6KB1, GTF2H5, SAYSD1, PRIM1, SCP2, TCEAL1, MBD2, TRMT61B, CTPS2, VAMP8, CFAP20, BANF1, SLC39A6, INTS13, RBBP6, KCNK3, RCN2, OLR1, EIF3E, S100A10, TCEAL9, GH1, APLP2, KRCC1, ENTPD7, KYAT3, YIPF6, NPEPPS, SEMA4F, HEBP2, ASF1B, PSG3, TRMT10B, MAGEA3, RWDD4, PLXDC2, HSD11B1, RAB18, FAM120C, CCT4, TUBA1B, RPF1, S100A11, MIMS2, RPL7, HNRNPK, CCNE1, HSPA5, RPS20, RPS3, YTHDF3, LITAF, SLC22A5, PCSK5, AP1AR, MOSPD2, AGPAT5, TCEAL8, RPS5, UQCRB, BLOC1S5, FAM120A, RPS12, SELENOP, PAK2, PAPPA, PDLIM1, PEG10, ASNSD1, ITM2B, MAP1LC3B2, FTH1, AP5S1, RAB6A, CCSAP, PHC1, EEF1G, NUP93, PAGE4, LGALS14, NOTCH2, GGNBP2, PCSK6, RPS19, ABI1, RAB31, ID3, SPTSSA, RSL24D1, MAP4K5, STK3, TPT1, WASHC3, SLC25A53, RPS4X, CEP120, CCT8, TMEM59, CREG1, TMED10, DERL1, RPL11, SFT2D1, RNF128, PLEKHB1, UROD, NAA38, TPI1, ABCE1, DEFB1, OCIAD1, PET117, CSH2, FRS2, NLGN4X, KCTD1, MON1B, AP3M1, TMBIM4, NUFIP2, ANXA9, ARL6IP6, FCRLA, RHOBTB3, RNASE4, NPTN, EIF3CL, GPX8, RPS6KA5, CEACAM8, RPL21, PNRC2, PBDC1, NPC2, CD200R1, OSTC, FBXO17, NDST2, GMCL2, RHOBTB1, RPA2, DDX17, ILRUN, PRKAR1A, EHBP1, COL1A1, FAM133B, HLA-B, ANXA11, POFUT1, PSMD8, SRSF10, EIF3H, ARFGAP3, CAPN7, HEY2, FBXO28, SLU7, PSMD14, NEK7, SLC30A7, GLTP, IGFBP3, IFNGR1, EIF4B, NTRK2, GOT1, CLEC14A, CYCS, YBX1, JPT1, NPM1, NATD1, ARL4C, DNAJB6, SRSF1, SPTLC3, MBP, IFI27, EIF3A, TIMP2, TBC1D15, RALA, MATR3, ECD, SLC16A1, CSRP1, ESRP1, CALM2, TSPAN5, PSME1, ATP5PF, CALCOCO1, HNRNPAB, CDO1, NECTIN2, LPP, UBE2E1, RPS26, CHMP2B, SLC25A32, TMEM14C, IGFBP7, PPP2R5A, POT1, PSMC1, RANBP1, RHOA, FSTL1, ITGB3, XAF1, MOB4, ZBED5, SYF2, CFDP1, PDHX, SLC38A9, CUL3, SEC11A, RPL7A, KMT5B, WSB1, PCCB, DUSP1, CTDNEP1, PALLD, PGM2, GORASP2, RPSA2, CAST, SERPINE2, ENDOU, CLIC4, ADAM9, EIF4G2, GID8, MME, COPS8, HDAC1, SNX1, ENO1, LASP1, AKT2, TBX20, GNAI3, CCK, GNL2, DNAH17, SLC38A2, SNURF, SLC17A8, SMS, CELF2, FAR2, PRLR, GLUL, PFAS, SLC40A1, CFL1, CD200, GPBP1, PSMG2, GLS, MID1IP1, RUSF1, EOLA1, UBA52, HSP90B1, C21orf91, EDEM3, SECISBP2, NUDT21, SYT4, MPHOSPH6, CTSC, PLOD2, RPL12, CHDH, CCNI, UBE2N, IGFBP1, COX7B, CEP57L1, PSMD6, GANAB, RACK1, MORF4L2, SPATA13, TGFBR2, MKLN1, ADRM1, WDR33, DNAJB9, ANXA2, TNPO1, ZNF134, CCDC90B, DEPTOR, GCLC, BMP6, HDAC9, BCS1L, RPS3A, ATP1A1, NTN4, MMGT1, GRIA4, RHOB, MTMR6, UTP3, MED1, ATP6V1A, MYCBP, SECISBP2L, RPL9, ZHX1, RPL10, WEE1, SP100, TMED2, LUM, SRSF11, FNDC3B, TNFSF14, LRIF1, DAD1, ZBED1, QDPR, SKIC3, IFI16, SCG3, LIPF, YES1, RUFY1, ANKRD46, TBCA, BLVRA, HOXA1, BCAR3, IMPA2, PRPF4, TPBG, DYNLT1, EIF3M, RALGAPA2, PCGF3, ZCCHC10, ZDHHC20, COL4A1, C3orf52, INTS6L, RPS14, SHROOM3, ACAT2, PLPP1, GDI2, TGOLN2, RPL15, UBE2J1, MEAK7, RPS11, APP, OGA, RSPRY1, STAG1, ZNF160, PGK1, RARS1, HIF1A, KLHL9, TMEM128, CLTC, FADS1, YWHAQ, DEK, PSG2, CD36, MACROH2A1, BPNT2, COX5B, FLT1, DDX3X, TMSB10, PPP4R3A, ERLEC1, UFM1, CD164, ADM, YIPF3, AK3, EMC2, USP38, CYB5B, ARPC1B, SNX14, PI4KB, TIMM10B, TCF21, SRP54, HAX1, EEF1A1, AKR7L, TUG1, GOLPH3, ISM2, TRA2B, GH2, BAZ1A, UBE2V1, SLC35F5, RND3, GOLGA8B, LCMT1, TXNL1, SOD1, SPECC1, MALL, IDS, ECT2L, PIN1, TRIB2, NDUFV1, PHF3, TIMM21, BEX3, SH3KBP1, UBE2B, ACBD5, CARS1, TCERG1, RANBP2, NFE2L3, KLF3, TM9SF2, ABHD17A, SEMA6A, HBP1, MBOAT1, PSAP, SYT1, PTPN21, SSR1, THOC7, NECAP2, GFAP, MMRN2, ARIH1, IK, USP9X, CNN3, HTATIP2, ALKBH8, GPN1, SDCBP, PLCB1, PSMA3, TMEM106B, PRKCB, REEP3, RAP1A, MKRN1, CLP1, LMAN1, HARS2, KLK3, ARHGAP5, TGIF1, RPS27A, THUMPD3, ANXA5, LOXL1, NECAP1, ETV5, DNAJB4, CETN2, SEC61A2, GDF15, ARMCX3, SLC39A4, POLR2B, RPS23, KLF2, ACP3, GRAMD1C, FLRT2, HLA-A, STX12, TENT2, ZCCHC17, QKI, PIAS1, TSC22D1, NET1, CIRBP, NDRG1, FAM234B, GTF3C2, PSG5, NOL7, TARDBP, CTNNA1, CD63, RFK, TMEM50A, EVA1B, CTNND1, AHNAK, NGLY1, OCEL1, EIF4EBP2, LPCAT2, RRAGC, FAM32A, RAB24, NUDCD1, ISL1, CD55, SLC49A4, SNAP23, LRRC61, RPL41, CUL7, NAP1L4, FAM3B, LEPR, ST3GAL4, GORAB, MTREX, RPAP3, NRK, UNC119B, DYNLRB1, FCGR2B, MAN1C1, ATP6V0C, RETREG1, GINM1, CSHL1, UBL3, ASPH, RPN1, IL17D, NDUFA5, RALBP1, RPL18, DCN, SRSF3, CNRIP1, FEM1C, TIMMDC1, BLVRB, PCNP, CREBL2, MSRB2, SLC25A38, RPSA, ACTB, COL3A1, FTL, CTBP1, CCR3, PPIA, INHA, NUDT5, SNAP25, OSTM1, RPAIN, ZNF148, LGALS1, LAMTOR4, GLRX3, RASSF2, LVRN, NOL8, SELENOW, GNG12, COX6B1, C1QTNF6, MYL12B, HOPX, RNF170, BMP5, TMED5, FKBP1B, GRIN2A, POLR2F, SARAF, NSA2, PSG11, IRF2, CDC42EP4, CHN1, PSMD5, GNA14, GNAO1, RGS5, TMCC2, SH2B2, ENPEP, ATMIN, UQCRQ, TRPV6, ZBTB33, EIF2S1, SAP30BP, LZTFL1, RBX1, ADIPOR1, SPAG16, TGFBR1, DLG1, ATP6V1G1, FUCA1, GPRASP2, CYP19A1, CSH1, SEL1L, PTGIS, JADE3, SIAH1, WNK1, SEC24D, SMG9, EIF1AX, SEPTIN7, MAPRE1, GRPEL1, ITGAV, ANXA1, SERPINB1, LDHB, CMPK1, RCL1, MORC4, SNX4, PARP8, CTSL, VCL, GNG10, COA6, SH3BGRL, HMGN1, HINT1, COL1A2, MASP1, NEK6, CD2AP, RPL36A, TSG101, PGRMC2, HDGF, ANKRD17, GHITM, RPS29, MTPN, ARPC3, NCKAP1, BET1, CAP1, FGFR1OP2, SUZ12, EIF2S2, MBNL2, KCNJ9, PSMC2, PPID, PTBP3, SLC5A5, RPL28, PNN, RNF13, ADGRF4, SEC23A, GABPA, SLIRP, ARPC2, IFFO2, PUF60, TMEM218, C1orf21, SH3D19, OAZ1, UBE2D1, SUN1, PITPNA, AGK, HSD17B4, ATP5PD, ELK3, TM6SF1, BCL11B, ICAM2, HERC4, FGF1, LRRC57, NGF, HBA2, PARPBP, PSG6, TWSG1, GRN, GOLGA7, ATP1B3, SLC1A3, GPM6A, IFRD1, GPC3, CCL23, RNASE1, ZFAND5, NUBP1, ORMDL1, WDFY1, PABPC1, RPL38, ARF4, RB1CC1, LRRCC1, HNRNPH1, MAP2K1, CALD1, VGLL3, EFCAB14, PLAC1, VPS36, DNAJC25, ARF1, SNU13, GRB2, ELOC, FAM156A, PRKAA1, DLD, IRF3, PSMD1, ITFG1, DIPK2A, SEMA7A, PRKCZ, PLBD1, ARHGEF7, SPON1, PTK2, SSR4, PHYHIPL, DIP2B, HNRNPUL1, LSM14A, RPL13, HNRNPH3, CRIP1, TRAPPC4, MAN2A1, SPRYD7, HTRA1, RAB10, SLC39A8, DAB2, SSR2, LTBP1, TRAF7, EIF3J, SLC38A1, TMEM14A, CAT, ARPC1A, S100P, GRK5, CDKN1B, EZR, GIMAP5, FAM169A, UQCRFS1, TEX15, PPT1, BTBD3, MYLIP, STK24, EIF5B, PRPF40A, DUS4L, CDS1, BKGD, CCDC80, RPS13, PAIP2, ARSK, HSBP1, AGFG1, SREBF1, MEX3C, ZC3H18, SIRT1, RPL6, FNDC3A, ASAH1, CCNDBP1, DHRS3, RAB11A, CIRSR, SCAMP1, RHOQ, ASCC1, COXFA4, SNX9, PSG9, NDUFB4, FGL2, RPRD1A, HLA-DRA, CD81, NRBP2, NUCB2, RCAN1, SPTLC1, MTSS1, WWP1, THUMPD1, MCAM, TPM4, TRAF3, ENOPH1, TPP1, SIRAL1, FYTTD1, SARNP, KDELR1, EXOC5, UHRF2, PEF1, DCX, AMMECR1, RPL29, F13A1, SIK3, TMED9, TFPI2, CCDC85A, TMEM131, RPP38, DCTN4, GLRX, RPL36AL, LNX2, CLIC1, MYL9, VIPAS39, PRRC1, HSPA13, RAD51AP2, SRP68, ESRRG, SYPL1, GTF2B, UPF3A, PSG1, CEBPB, PLAC8, HACD3, SEMA6D, ARL6IP5, SRXN1, ITGA6, NCOA4, PSMA6, ELL2, TRIP12, CNST, FBXO36, M6PR, WNT5A, SUMO2, EI24, XAGE3, AMFR, VSIR, CKB, GABARAPL1, FAM20A, FNIP2, SYDE1, IFT70A, RAD23B, PGAM4, TVP23B, ZNF706, GTF2E1, AP1G1, SOS1, LDLR, MED23, SDAD1, PPP1R11, TMEM167B, KDELR3, MYLK, REEP5, H3-3A, CXCL6, SYNCRIP, SPAG7, MACO1, CAMSAP2, FHDC1, VAV3, FMN2, FEZ2, ADGRG1, SGCE, SPCS3, MTMR4, ZCCHC14, GJA1, THAP12, SKP2, HUWE1, PCYOX1, HNRNPR, SMDT1, PON2, UGP2, MIER1, LAMB1, CDC50A, RTN4, TGFBR3, ELOVL5, BMP2K, RPL31, KPNA3, EFEMP1, ORMDL2, IFI27L2, PSMD10, JOSD1, ATP1B1, EMC7, PSMA2, MAP2K4, TBC1D1, LIN7C, PLPBP, FOXO4, CREB3L2, PPA1, RGCC, PSG7, USP46, PDIA3, YWHAB, MIB1, MBNL3, OST4, CTSO, NXNL2, GLT8D1, HNRNPLL, ACSL4, DLG5, ITPRID2, UBXN4, ETFB, SPR, GGCX, GNPTG, MTR, RGL2, MAN1A2, PDIA6, RBM27, HERC3, PCGF6, H2AZ2, KMT2E, KDELR2, ARHGAP17, SDK2, PTPRF, OSGEP, EIF1, ITGB1, PPP2CA, ARVCF, G3BP1, TNFSF10, ATG4A, THBD, RPL23A, SHANK2, ATG3, KRT19, SH3BGRL3, MYC, SMARCA2, LMBRD1, TRIP6, SCOC, ANKMY2, PICALM, PSMB1, PATL1, BNIP3, CD59, TRAM1, UQCRC1, PNP, QSOX2, CCDC91, TSLIG3A, RNF138, NSD2, PPP1R8, SELENOF, SRPRA, VDAC1, HSP90AA1, CERCAM, RPS15A, PARK7, RGS4, FBN2, SLC4A4, UQCRHL, TXNIP, IQGAP1, TIMP3, GCLM, SERINC3, GABARAPL2, LGMN, ARPC5, GYPE, SLC7A2, H4C8, PRCP, METAP2, SUSD1, RPL24, LINGO1, RBBP4, ARHGEF3, RYBP, RPN2, SCAF8, TMEM123, RNF180, MEST, TSPAN31, TNIK, CFH, RPL37A, CAMK2N1, MYOF, S100A6, GOLGA2, GPBP1L1, FGF7, APH1B, ZC3H12C, RPS18, DPP8, DDX18, UBE2Q1, UBB, LAMC1, ASAP3, HNRNPL, CDK2AP2, C6orf62, CREBRF, RPL13A, CLEC1A, PRPF19, GAPVD1, CDKN1A, MRPL40, KDM5B, HEXB, PDE10A, RAD21, VSNL1, GNPDA1, SNX2, ABCB5, ERG28, NAA20, LUC7L2, ANXA4, UBC, PJA2, IGIP, RAB21, SMAD2, BACE2, TUSC3, SEC24A, PAFAH1B3, STS, INSIG1, ATF4, POP5, H1-2, PANK2, PDIA5, TTPA, VIRMA, ESYT2, ETF1, GLCCI1, HMGCS1, C1GALT1C1, MLLT1, PABPN1, MEAF6, PCDH15, GTPBP2, DYNLL1, IGSF5, CRK, ZSCAN32, RAB1A, RPS16, ACTR2, VAPA, HELZ2, PSG8, UBE2Q2, VAMP4, MRPS24, B3GNT2, MAGT1, ARHGEF12, ATP5F1C, NUDT1, MTARC2, MAP1LC3B, SF3B6, RPL14, TRIM13, ARL8B, GCM1, SERINC1, ERO1A, TASOR2, MXRA8, BCL2, MRPL10, NIPA1, NLK, NGDN, AEBP2, IGF2, PPM1K, APC, HOXA13, EPAS1, PNPLA8, NUS1, MRPL30, ACAT1, KYNU, RPL27A, DNAJC6, RPL17, INSIG2, GABRB1, NCSTN, PPP4R1, YTHDF2, MET, RPL23, ZNF248, MFAP3, PPP1R3C, PTGDS, BRK1, OCRL, KIF5B, RPS24, BNIP3L, XRCC6, PRDX6, P4HB, MPRIP, TP53INP1, TPD52, LYPD3, TFDP2, LTAP1, GPR27, MED21, PTP4A1, ATP5F1A, SEC63, ITGB5, WFDC2, SNX3, PFN1, SDHA, CDR2, HNRNPH2, PRRC2C, HYCC2, POLE4, RPS6, HSPB8, SPOP, GGACT, PLA2G6, ERBB3, LRP11, GPR108, RPL10A, SLC25A6, ADIPOR2, NEDD1, BCAP29, CLTA, MRPL43, YWHAE, KRT18, TRABD2A, SZRD1, HNRNPA2B1, SRI, ZNF436, FAT1, RANBP9, GPC6, SLC26A2, HSPA9, RAB5IF, MRPL33, FZD7, MPP7, HEXA, CALR, REXO2, HIGD1A, NDUFB9, EIF4H, PIK3R5, TRMT112, HIRA, RPS17, RPL19, KHDC4, NKTR, CRH, PCP4L1, RNF4, PTPN3, ZNF207, CPSF2, CDC42SE1, SRRT, TFPI, DARS1, TMEM100, VPS26C, FABP4, STAM2, SLC33A1, ZFX, EIF5, RHEB, TAGLN3, WAC, ATP6V0E1, BBX, SUMO1, CBFB, SAR1A, CPM, TDP2, ATP5IF1, DKK3, EXOSC4, ARPC5L, RPL18A, ZFAT, GDE1, SLC31A1, STAU1, ZC3H11A, EIF3I, FN1, TM9SF3, CAPN6, PAFAH1B1, CKS1B, FAF2, HM13, ACLY, RCOR3, RPL5, GAR1, SLC5A3, CIAO2A, RPS21, CAPRIN1, EEF1B2, DNAJC13, TMEM230, SNW1, NRBP1, PHACTR2, IDO1, NDUFS4, YEATS4, ZNF483, GNPNAT1, CLU, CHMP5, CPSF3, HSD17B10, MYH10, HSPA8, KDSR, PLA2G2A, GFPT1, IL3RA, HNRNPA1, FDX1, SLC25A12, PTGES3, ATP5MC2, NDUFV2, CPVL, ING3, EGFR, RPL39, AFF1, RPS27, PDLIM5, RAI14, YY1, RIDA, VPS26A, IFITM3, DCLRE1A, UBE2H, PRDX5, BRD4, PHB2, SEC62, IGF2BP3, OAT, IL13RA2, DARS2, CGA, ABCD3, CASP4, MRC1, WBP11, RAMAC, YIPF5, NARS1, PLP1, PTTG1IP, RPL4, CLTB, ZNF217, GCN1, RNF11, NKRF, DCP2, RPS7, SGMS2, IDH1, F5, HNRNPM, PQBP1, EBAG9, ZNF268, TTC17, TMEM263, HBB, ZNF805, PARM1, STMN1, WTAP, FAU, TANC1, CTCF, SERTAD2, LAPTM4A, COPB2, HBG2, CDKN1C, RPS4Y2, CACUL1, UCHL1, PTMA, GNAS, MRPS6, TMED7, MORF4L1, PLK2, SAT1
